Source: Rummagene, which extracts columns of genes from supplementary tables. Genes are given as human symbols even where the study used another organism, and not in the table's order.

Genes (150): ABTB1, ACAP3, ACOT11, ACTG1, ADAMTSL5, ADSS1, AJAP1, ALDH4A1, ALYREF, AMH, ATP8B3, BAIAP2, BBC3, BEND3, BRF1, CABP2, CALM1, CBX7, CCDC88B, CDC34, CELF5, CIC, CIMAP1A, COL27A1, CORO6, COXFA4L2, CRIP1, CRIP2, CSF3, CTCF, CXCR5, CYP2E1, DAB2IP, DISP2, DLK1, DNMT3A, DOT1L, DVL1, EEF1D, EPOR, EVA1B, EVX2, FBXL8, FBXO46, FES, FOXK2, GAD1, GALR2, GAMT, GATA2, GCLC, GDF6, GIT1, GNAI2, GSDMD, GSE1, GZMM, HEXD, HIC1, HIVEP1, HR, HSP90AB1, ICAM5, IFITM2, IL17D, INS, ISYNA1, JUND, KCNH3, KDM4B, KLF16, KLHL11, KMT5A, LHX6, LMX1B, LTBP4, MAN1B1, MAPK1, MAPK11, MCM7, MDGA1, MRPL23, MTA1, MXRA8, MYO18A, NFATC4, NGRN, NKX2-2, NOTUM, NR3C1, NRARP, OGFRL1, PAFAH1B1, PDGFB, PLCB2, PLEC, PPARA, PPARGC1B, PPP1R14B, PPP6R2, PRR14, PRR7, PTGS1, PTH2, PTTG1IP, PYCR3, RABAC1, RCC2, RCOR3, RILPL1, RNF207, RPN1, SACK1H, SCRN2, SEMA3B, SEPTIN5, SERPINF2, SEZ6, SIVA1, SIX5, SLC25A10, SLC34A3, SMAD7, SNCG, SPRED1, SPTBN4, SRGAP1, SSBP4, SSU72, STAT6, TAB1, TAS1R2, TBCD, TBX6, TBXA2R, TEKT2, TGFB1, TMEM119, TOMM40, TRABD, U2SURP, UBE2E3, UBTF, WDR24, WNT11, WNT7B, ZFX, ZNF341, ZNF362, ZNHIT3
Column: gkp077_nar-02582-s-2008-File009.xls-Supple_Table3_CTCF-Unnamed_3
Caption: [Supplementary Data]

Genes (109): ABTB1, ADAMTSL5, ADSS1, ALDH4A1, ANKRD13B, ASCL2, ATP8B3, BAIAP2, BBC3, CALM1, CBX7, CCDC88B, CDC34, CDK11B, CELF5, CHST2, CIC, COL27A1, CORO6, CRLF1, CTCF, DHRS13, DISP2, DMPK, DNMT3A, DOT1L, EPOR, EVX2, FBXL8, FBXO46, FGF22, FOXK2, GAD1, GATA2, GCLC, GNAI2, GSE1, HCN2, HIC1, HIVEP1, IL17D, INS-IGF2, ISYNA1, ITGB2, JAG2, JUND, KCNH3, KDM4B, KLF16, KMT5A, LMX1B, LTBP4, MAFG, MAN2A2, MAPK11, MDGA1, MED24, METRN, MTG1, MYO18A, NFATC4, NOTUM, NR3C1, NRARP, NUDT8, OGFRL1, PDE4A, PDGFB, PLEC, POLRMT, PPARGC1B, PPM1F, PRR7, PYCR3, REXO1, RILPL1, RPL36, RPUSD1, SBF1, SECTM1, SEMA3B, SEMA4B, SEPTIN5, SIVA1, SLC34A3, SMAD7, SP6, SPRED1, SPTBN4, SRGAP1, SSBP4, STK40, SYNGR1, TBCD, TBX10, TBX6, TEKT2, TGFB1, TH, TNK2, TOMM40, TRABD, UBTF, WNT11, WNT7B, ZBTB39, ZFX, ZNF341, ZNHIT3
Column: gkp077_nar-02582-s-2008-File009.xls-Supple_Table3_CTCF-Unnamed_4
Caption: [Supplementary Data]

Genes (12): CDKN1C, DLGAP2, DLK1, GNAS, IGF2, KCNK9, MAGEL2, PHLDA2, PLAGL1, TH, TP73, WT1
Column: gkp077_nar-02582-s-2008-File011.xls-Sheet1-Supplementary_Table_5_Single_CTCF_binding_sites_identified_near_the_imprinted_genes_by_ECMFinder
Caption: [Supplementary Data]

Paper: PMC2665242
